Gene lists read by software from the paper's tables and supplementary files (Rummagene). Names were converted to human gene symbols, whatever the organism studied; row order is not kept.

Genes (14): BBS12, MKS1, BBS4, BBS5, ARL6, AIPL1, TRIM32, BBS2, BBS9, BBS7, CEP290, BBS1, ADAM9, BBS10
Column: 41420_2022_1185_MOESM1_ESM.docx-0-ABCA4
Caption: affected family members and is absent in 120 ethnically matched controls. The same variant ((NM_000087.**3**)  Supplementary Tables of the Manuscript

Genes (13): CACNA2D4, CNGB3, CRX, CNGA1, CLRN1, CDHR1, CERKL, CNGA3, CABP4, CRB1, CNGB1, CA4, CACNA1F
Column: 41420_2022_1185_MOESM1_ESM.docx-0-BEST1
Caption: affected family members and is absent in 120 ethnically matched controls. The same variant ((NM_000087.**3**)  Supplementary Tables of the Manuscript

Genes (14): GUCY2D, EYS, GRM6, GPR143, IDH3B, GNAT2, GUCA1A, GPR179, FSCN2, GRK1, FAM161A, GUCA1B, IMPDH1, GNAT1
Column: 41420_2022_1185_MOESM1_ESM.docx-0-DHDDS
Caption: affected family members and is absent in 120 ethnically matched controls. The same variant ((NM_000087.**3**)  Supplementary Tables of the Manuscript

Genes (14): NYX, NR2E3, KCNV2, KLHL7, LCA5, IQCB1, NMNAT1, LRIT3, NRL, LRAT, OAT, MKKS, KCNJ13, MERTK
Column: 41420_2022_1185_MOESM1_ESM.docx-0-IMPG2
Caption: affected family members and is absent in 120 ethnically matched controls. The same variant ((NM_000087.**3**)  Supplementary Tables of the Manuscript

Genes (14): PDE6G, PRPH2, PDE6C, PRPF3, PROM1, PDE6B, RB1, PRPF6, PRPF8, PDE6A, RAX2, PRPF31, PITPNM3, PRCD
Column: 41420_2022_1185_MOESM1_ESM.docx-0-OTX2
Caption: affected family members and is absent in 120 ethnically matched controls. The same variant ((NM_000087.**3**)  Supplementary Tables of the Manuscript

Genes (14): ROM1, RGR, RDH12, RLBP1, RPGR, RP9, RDH5, RD3, RIMS1, RPE65, RP1, RHO, RP2, RPGRIP1
Column: 41420_2022_1185_MOESM1_ESM.docx-0-RBP3
Caption: affected family members and is absent in 120 ethnically matched controls. The same variant ((NM_000087.**3**)  Supplementary Tables of the Manuscript

Genes (14): SNRNP200, TTC8, FOXC1, TRPM1, SLC24A1, SEMA4A, UNC119, TOPORS, EFEMP1, USH2A, ZNF513, PITX2, SPATA7, TULP1
Column: 41420_2022_1185_MOESM1_ESM.docx-0-SAG
Caption: affected family members and is absent in 120 ethnically matched controls. The same variant ((NM_000087.**3**)  Supplementary Tables of the Manuscript

Paper: PMC9482621
